Paper: PMC5780086
Gene lists read by software from the paper's tables and supplementary files (Rummagene). Names were converted to human gene symbols, whatever the organism studied; row order is not kept.

Column: mmr-17-01-1469.nxml--Gene_name
Caption: be real targets of miR-133a-3p due to same trend of the expression in HCC (**Table IV**)  Expressions of 21 genes based on The Cancer Genome Atlas dataset (374 HCC tissues and 50 normal liver tissues)CACNA1EHTR4CACNA1CCHRM3OXTRCACNA1ICACNA1ACHRFAM7APTGER3TACR1CAMK2AADRA1DPTGFRNOS1PRKCBADRA1AADRB1TBXA2RCAMK4ADRA1BCAMK2B
Genes (21): CAMK2A CAMK4 CACNA1E TBXA2R CHRFAM7A ADRA1B PRKCB PTGFR PTGER3 CAMK2B NOS1 ADRB1 CACNA1C CACNA1A ADRA1D CACNA1I TACR1 CHRM3 HTR4 ADRA1A OXTR
